Source: Rummagene, which extracts columns of genes from supplementary tables. Genes are given as human symbols even where the study used another organism, and not in the table's order.

Genes (11): CASP1, CYTH3, DDX59, GIMAP5, MGST2, NRG1, RNF130, SERPINB13, SLC25A20, USP2, ZNF235
Column: 6604692a.nxml--Unnamed_0
Caption: in microarray experiments comparing the transcriptome of MCF-7 cells before and after adiponectin treatment (**Table 2**)  Gene expression changes detected by means of microarray analysis (10 k-A array, MWG Biotech, Martinsried, Germany) in MCF-7 breast cancer cells and MCF-10A mammary epithelial cells after treatment with adiponectin (NS=not significant) (n=3 including dye swap)GENETR2CASP1USP2ZNF235SERPINB13MGST2RNF130SLC25A20DDX59GIMAP5NRG1PSCD3

Paper: PMC2570517
